Paper: PMC11016796
Gene lists read by software from the paper's tables and supplementary files (Rummagene). Names were converted to human gene symbols, whatever the organism studied; row order is not kept.

Column: main.nxml-Table_1-Symbol
Genes (20): AMPD1, FHL1, CA3, DUSP29, COL1A1, VIM, MAPK14, MYBPC1, TXLNB, MYBPH, PHGDH, PSAT1, TRIM54, COL1A2, APOA1, EDF1, MUSTN1, ASNS, IL18, CAMK2D

Column: mmc1.xlsx-Sheet1-Symbol
Genes (1047): ENO1, XPNPEP1, IMPA1, IVD, UROS, PPP3CA, CDC42, HSPA4, PTGES3L, LGALSL, MPI, TXNDC12, PSMB4, ZPR1, SPTAN1, ACAT1, EDF1, NAE1, AMACR, NUDT3, HPGDS, ATG7, TSNAX, LCP1, SUCLG2, RAB21, GALK2, UBAP2, TNNC1, HSPD1, MPST, XPO7, TIMM10, FKBP8, CS, L1CAM, NID1, TRIM54, PEPD, SIRT5, PPA2, ADI1, ALPK3, DMD, HDGF, DNAJB4, ACTA1, A2ML1, PUDP, HSP90AA1, UBQLN1, PHOSPHO1, NACA, NT5C1A, RRAS2, JPT1, S100A11, EEF1B2, NID2, ARHGDIA, PDHX, FGG, GADL1, GPX4, ANKRD1, GSTK1, VPS4B, DLAT, CASP3, PPCS, CKM, CLIC4, DPP7, PRKAR1A, ENOPH1, ADH5, PPM1B, COPS8, MAP4, NMRAL1, CCT7, AARS1, UROD, MIEN1, DDT, UBFD1, FABP4, TRAPPC3, CAB39, MYBPH, S100A10, CTBP1, TNC, PKM, UAP1, AKAP12, PPID, PRCP, CCT8, VBP1, ITGB1BP2, HNRNPAB, MYPN, RAB5C, GLB1, TPPP3, DECR1, MTAP, FN3KRP, UCHL1, LRRC59, ANXA6, MAP2K1, NAMPT, GCDH, VIM, ANXA4, SUCLA2, MVD, ACO2, CUTC, SERPING1, UBE2V2, NUDT1, DTD1, PSMC3, BCAT1, TLN1, STRAP, ATP6V1A, NAXD, PSME4, IDE, TATDN1, PSMB3, UQCRC1, PPP1R7, PDCD6IP, VDAC2, ATP5F1C, PCMT1, OAT, SYNPO2L, ATP2B4, CA3, SEC31A, PSMD3, KTN1, MYOM2, PHPT1, UBL5, ARL3, APOA4, UBE2K, NUDCD1, FABP5, NMT1, HSPA5, TMSB15B, DHX15, DCPH1, TNNC2, PSMA5, CCT5, CAMK2D, MVB12B, EIF1, YWHAE, CHCHD2, LAP3, CRK, CARS1, EIF4A2, PGM5, LCMT1, PCK1, CDC37, PDCD6, REEP5, APPL1, MYOT, SCP2, KYAT3, VNN1, SERPINC1, TIPE3, TAGLN, LAMA2, GFPT1, PGLS, FADD, LAMP1, RAB3A, NDUFV2, GSTO1, GOT1, CHRNA4, AKR1B10, CRPPA, SPR, ECI1, CLTC, BHMT, IST1, PLS3, RTN4, UBE2N, DDX39B, ANXA5, EEA1, ACOT9, PABPC1, CLASP1, SUOX, MOCS2, EIF2S1, LDHA, MYBPC2, CTSD, CAT, SCLY, ACP1, CIAPIN1, NRGN, COPS4, CAPN1, PM20D2, CUL1, VAPA, NUCKS1, QARS1, COX17, SERPIND1, PDHB, SMYD5, CYB5R3, ACLY, PSMC2, PPIA, PFDN2, DCUN1D1, MAPT, HSPBP1, CRYAB, EIF4G1, ANXA7, NANS, PSMA4, FLAD1, FSD2, PARK7, BLVRA, GNB1, SCPEP1, LYPLAL1, TPMT, TBC1D13, UBB, SPINK5, STBD1, GC, IGFN1, CRYL1, FABP3, IDH2, GLRX, NRAP, TUBB4B, EML1, PAFAH1B1, PDCD5, BPGM, TRNT1, QNG1, G3BP1, CTH, NAP1L1, COBL, ST13, HSP90B1, NUDT14, CRYZ, ECHS1, ALG14, PTPA, TNNI2, SNU13, HSPE1, PA2G4, NQO2, PSMB1, BLMH, PSMB2, DPP9, MCTS1, OXSR1, SEC22B, IDI1, HIBCH, PGAM1, PHKG1, CSPG4, CARHSP1, ACYP2, GAA, BUB3, DENR, MCAM, NUDT16L1, TXNL1, CA2, MAP2K6, PLAA, SYNCRIP, PDLIM3, ADSS1, ADIPOQ, IPO7, PRMT7, OGN, LYPLA2, MOB2, OTUB1, RBBP4, ABI3BP, NIPSNAP3A, ME1, ACY1, GPD2, HNRNPH1, ADPRS, TXNRD2, OLA1, NUDT2, JPT2, PSMD4, XPO1, SEPHS1, SNTA1, UFD1, AHSA1, FLNB, NPLOC4, PPP1R3A, RARS1, DNAJC7, PPP2R5A, DHPS, ATP1A1, GAPDH, KPNB1, MAPRE1, PRPSAP2, MYOM1, GSTM4, PFDN1, PAFAH1B2, NIT2, UBE2H, SOD3, PTPN11, SSB, SRL, B2M, SLC25A3, UCHL5, GLA, OSTF1, PRELP, ITPA, MARCKS, RAB1A, APRT, FARSB, CTBS, GYG1, SNX3, PRDX4, SLK, FDPS, NAT1, PSMA3, TPP2, KLHL41, POSTN, TTLL12, GALM, RAB5B, SRA1, NT5C3A, SNF8, YWHAQ, KIF5B, SORD, CRKL, HADH, TBCD, CASP8AP2, PLIN4, DAG1, RYR3, CLIC5, CST3, CRELD2, TST, PAOX, OPTN, ASRGL1, COMP, HSD17B10, RPE, PITRM1, PGM1, NSFL1C, TSN, VPS25, TALDO1, CAST, OARD1, ITIH2, PGM2, RAB10, DYNLL2, DOHH, MTPN, ABLIM2, COL3A1, PSMD1, PHGDH, RAB14, IGSF9, ANK3, TOM1, HSDL2, RSU1, RBKS, ACADS, OXCT1, RNH1, CCT3, SMYD2, FERMT2, SPEG, MCCC2, LHPP, ACADL, SMYD1, SYPL2, BANF1, RGN, APOA1, GLOD4, ANXA11, P4HB, ITGB1, MSRA, EIF6, SERBP1, USP7, USP14, ALDH5A1, LANCL1, RAN, NARS1, UBA3, DCUN1D2, ENSA, PAK2, KNG1, DDAH1, PRKACB, KLHL31, PSMD2, HSPB8, CHMP2A, COPS5, ARHGDIB, NAA50, LAMB1, NQO1, GDI2, ALDH7A1, PPIB, PGM2L1, ACYP1, CAP2, RAB12, VDAC1, THNSL2, FGB, ALDOC, HK2, GOT2, MYOZ1, TUBA1C, CALD1, FXR1, NUDCD2, GMPPA, TPPP, F2, COL1A2, PSAT1, SPART, DES, CEP290, CSRP3, BZW1, PDCL3, PTGR1, TOMM34, GNMT, SAE1, NPC2, ESD, BKGD, TKT, NHLRC2, GRPEL1, RAB2A, SCFD1, CAPRIN1, SCRN2, MAN2B2, HAGH, PFDN5, HADHA, MYBPC1, NUDT12, S100A6, HSPH1, CAP1, MAP1A, CPOX, YARS1, HGS, DTNA, CNN1, NUTF2, TXNDC17, CCDC43, CUL5, LDHB, FKBP3, USP25, YWHAZ, TMOD4, UBA6, DPYSL3, AHCY, CAV3, AASS, BAG3, SH3BGR, PRKCQ, EPS15, LGALS1, PPIE, LRRC20, OGA, ERAP1, SERPINB6, MDH1, FBN1, PRPS1, GNPNAT1, PTGR2, MRPS16, SCRN3, ACAT2, TXNDC5, AKR1A1, AGT, CIAO3, SYNM, ECH1, CMPK1, TNNT3, FETUB, WBP2NL, TIPRL, MYL11, PDLIM5, DLD, CCT4, GRHPR, COPS3, BZW2, MAT2B, PPP3R1, ATP6V1B2, CASQ2, MYLK, HNMT, AAMDC, CILP, FKBP1A, PSMC5, SEMA7A, FBP2, ITIH3, ELOC, IQGAP1, FUCA2, GSTZ1, TCP1, PMVK, LAMA4, PSMF1, ADHFE1, DDX1, RAP1A, UCHL3, UBE2R2, HDHD2, CCT2, SGTA, NUCB2, MYLK2, ACTR2, EHD3, COQ9, DYNC1I2, DHRS7C, PSMD5, CELF2, RFK, CAPN11, TXNRD3, CCT6A, ARCN1, DHDH, TARS1, FAM114A2, NIT1, BDH2, GARS1, PDAP1, DCTN2, PGD, SOD2, ARF5, ERP29, ATP2A1, ARIH1, CFD, TOLLIP, ASNS, ERP44, REXO2, AOX1, PFKFB1, ARF1, MAN2C1, AP2B1, ALDH6A1, APIP, APEH, NAP1L4, PTER, PPIH, GSR, MTMR1, PTGES3, TGFBI, STMN1, PCCB, ACTN2, HSPB2, GPI, COPA, PHKB, SRI, KHSRP, FHL1, SYNPO, COL1A1, TF, PCYT2, UFC1, IDH1, CYRIB, GGPS1, TFRC, MXRA7, UBE2M, AIMP1, ALDOB, PBLD, VPS36, PGK1, KLHL40, DLST, COTL1, AGL, SERPINF2, NT5DC1, DBI, ECI2, LACTB2, HSPA4L, SARDH, UBE2L3, AK2, NLN, TARS3, CSTB, PSMB7, GLO1, PDXP, ACTN1, UBR1, CFL2, SERPINH1, NAA15, CAMK2G, TPD52L2, DUSP29, AMPD1, TTR, HSPA8, ERO1A, SEC13, YOD1, MAPK14, ADSL, ETFA, OSBPL2, HYKK, HPRT1, CFI, PMM2, CLIP1, VCL, DDB1, COL6A3, TPI1, ALB, KPNA3, COPS7A, GNS, PPP1R2, MAT1A, AMDHD2, TBCA, HMBS, GLRX3, RAD23B, TIGAR, CYCS, ALDH9A1, SNX6, MAP3K7CL, RAB7A, NGLY1, DDO, ALDH4A1, HYOU1, CTSB, GBE1, CTSH, STK38L, IAH1, SNX2, EIF4H, IDH3A, CALR, LUM, STAU2, PMPCA, MDH2, PPP6C, NPEPL1, ISOC1, WARS1, NPEPPS, CRAT, ALDH1L2, EIF4G2, GMFB, ACO1, PFN2, ACADSB, EEF1D, ARHGAP17, AP2A2, NUP98, ACAA2, SETD7, EIF4EBP1, GSTA2, DNPEP, DARS1, HMGB1, TWF2, ARL6IP5, CPPED1, JPH1, CTSS, USP5, PDIA6, EIF3I, ARPC4, PSPH, FH, EPRS1, GANC, PSMB5, ACTR3, RNPEP, ATP5F1B, F13A1, FKBP4, BIN1, PRDX6, MESD, PPP2CA, SERPINA1, GCLC, L3HYPDH, FAHD1, HINT1, C7, DPYSL2, RBP7, PMPCB, MAPK1, SUGT1, PABPC4, HYPK, APOH, AHSG, OGDH, PSMA6, CKB, PIN1, C11orf96, CPNE1, PPA1, TMPO, SENP8, GSS, ARFGAP2, ANXA2, PPIL1, FBP1, PIN4, RMDN1, QDPR, HDDC2, SLC25A4, LDB3, GRB2, ENO3, AHNAK2, HK1, GCAT, UBE2G1, PPM1A, MIB1, AK3, ADK, IL18, SETD3, CSE1L, ATIC, PEBP1, GLS, ADPRH, STX12, TXN, LANCL2, PSMG1, HBE1, STRN3, PLPBP, USO1, ATP5IF1, ABRACL, LYPLA1, PSAP, PFKM, EPN2, LASP1, KARS1, BPNT1, AMBP, APOBEC2, CACYBP, YWHAG, HSPB1, MUSTN1, WDR1, RAB6A, TXLNB, RANGAP1, MARCKSL1, CMAS, AKR7A2, CAND2, CTSC, LAMC1, NUDC, CACNA2D1, HOPX, THOP1, KIF1B, PGM3, NAXE, C1QBP, PGP, PANK4, ADA, ASS1, RAD23A, CNDP2, HPX, PITHD1, GFER, GAMT, EEF1A2, FTH1, OSBPL1A, ASIC1, SUCLG1, GPS1, STMN2, GPX1, PITPNA, PDHA1, LZIC, GART, CHAC2, CUL3, CORO6, GMPPB, PACSIN3, MRC2, TLN2, GALT, TBCE, PDIA3, VAPB, PYGB, PRDX1, RBX1, EIF3B, SRM, STX7, PSMA7, PITPNB, CTTN, SERPINA12, ERI3, UNC45B, EIF5, GPHN, MMUT, MB, GSPT1, GPD1L, MEMO1, ATP5F1D, DEPTOR, EEF2, FBXO22, ARPC5, EIF5A2, EIF2A, CBR1, MAPKAPK2, GSK3B, CDH13, STK38, GSTA4, ATP6V1E1, RRBP1, PSMA2, IDUA, SYNPO2, ATXN2, IDH3B, UGDH, RIDA, PRKAR2A, ASPSCR1, TPT1, RAB11B, TPM1, AKR1D1, DUSP3, IMPA2, PHKA1, RAB8B, UFL1, FGA, COL5A1, AK1, RPIA, ORM1, EIF2B1, PSMD11, AP1B1, SOD1, TTC38, HIBADH, MIX23, CLIC2, AS3MT, HNRNPK, CCDC25, CTSA, GSN, NIF3L1, HSPA9, SH3GLB1, C12orf57, ETNPPL, HMGB3, GATM, RDX, RAC1, REPS1, FAF1, CMYA5, COPS2, NDUFV1, PPM1F, HYI, TIMM9, UGP2, PDIA4, DPH5, ANXA1, XIRP1, HBS1L, GNPDA1, TCEA1, EIF4E, ADSS2, LDHD, ABCE1, SELENBP1, DSTN, TANGO2, HINT2, CKMT2
